Source: Rummagene, which extracts columns of genes from supplementary tables. Genes are given as human symbols even where the study used another organism, and not in the table's order.

Genes (23): ASXL1, BCOR, BCORL1, CBL, CDKN2A, CEBPA, CUX1, DNMT3A, ETV6, EZH2, GNAS, IKZF1, KDM6A, NOTCH1, NRAS, PTPN11, RUNX1, SF3B1, SMC3, SRSF2, TET2, TP53, ZRSR2
Column: 41598_2021_81890_MOESM2_ESM.xlsx-Raw_data_of_CH_in_PRCA-Gene_refGene
Caption: Supplementary Data

Paper: PMC7838416
